Paper: PMC8607257
Gene lists read by software from the paper's tables and supplementary files (Rummagene). Names were converted to human gene symbols, whatever the organism studied; row order is not kept.

Column: CAM4-10-8192.nxml--PcRNA
Caption: WNK3 were found to be critical for prognostic modeling (Akaike information criterion [AIC] = 37**2**)  The significant components of the ceRNA networks included in the Cox proportional hazards model for overall survival in PRCC patientsLowerCOL1A1ITPKBH19LDLRWNK3TCF4
Genes (9): HEG1, ZFYVE9, PDGFRB, COL1A1, PTPN4, TCF4, LDLR, WNK3, ITPR1

Column: CAM4-10-8192.nxml--Gene
Genes (5): COL1A1, ITPKB, TCF4, WNK3, LDLR
